Paper: PMC10256612
Gene lists read by software from the paper's tables and supplementary files (Rummagene). Names were converted to human gene symbols, whatever the organism studied; row order is not kept.

Column: 41388_2023_2708_MOESM1_ESM.xlsx-Supplementary_table_2-Unnamed_1
Caption: Using the GEPIA database [**1**]  SUPPLEMENTAL MATERIAL
Genes (145): ITPR3, CPT1A, GGCT, PCBD1, TMED7, NDUFA10, GANAB, VRK1, NDUFS1, TAGLN2, PDE12, MEMO1, FSCN1, RFC3, KYNU, PFKM, TMEM167A, TMX3, H1-2, RALY, GSTM3, SLC3A2, PFKFB2, CORO2A, MAPK1, RAE1, MTAP, LGALS3, LRPAP1, RETSAT, ASS1, MGST3, ALDH2, MYO5B, SETD7, GALK2, TOR1A, VIL1, ABHD12, PSMA4, IFI35, ANXA3, SERPINB5, PIK3R4, ALDH3A2, ABCB10, B4GALT1, NXF1, CD9, PFN2, CD44, VPS13C, PRPF19, HNRNPUL2, COPS2, NAA50, TPMT, MUC1, BOP1, PGP, NDUFA12, DSP, EHD1, PPIF, EIF5, MAN2A1, NUP210, MRPS22, NDUFV1, FKBP3, NDUFS2, A2ML1, FNTA, ERO1A, RTL1, PAPSS1, ATIC, ETHE1, RTCA, VPS4A, EHD4, S100A10, MAP2K2, PGD, RBM34, POLR1B, CTSE, RBBP7, MACROH2A1, NDUFA5, ASPH, NDUFS3, MSN, DCXR, ADSS2, NTPCR, TPPP, TARDBP, RNF213, COXFA4, GOLGA2, TLN1, NUDT2, QNG1, IPO4, GLS, GOSR2, S100A14, AIF1L, SERPINB1, PSPC1, PRKCSH, SLC25A24, ACSL5, GLA, CES2, MISP, HSD17B11, ACADM, AGR2, GPD1L, SNRNP40, AK4, GPHN, RRBP1, ARF4, NDUFA8, TBL2, GPX2, PUM3, CD47, AKR7A2, HDDC2, TSNAX, NDUFA13, MYH14, PGK1, SAMHD1, SLC35A1, PYGL, ANPEP, CAP1, TXNL1, AKR7A3, SQOR
